Paper: PMC9825958
Gene lists read by software from the paper's tables and supplementary files (Rummagene). Names were converted to human gene symbols, whatever the organism studied; row order is not kept.

Column: ART-74-1786-s005.docx-1-Genes
Caption: the non‐axial SpA control patients who underwent spinal surgery are summarized in Supplementary Table **1**  Appendix S1 Supporting Information  Click here for additional data file
Genes (41): BMP2, CCR10, CCR6, CLEC7A, CXCL10, CXCL11, CXCL12, CXCR3, EOMES, FGF7, FGF9, IFNG, IL10, IL17A, IL17F, IL22, IL23R, IL7, JAK1, JAK2, JAK3, KLF2, NR4A1, RORC, SOCS1, SOCS2, SOCS5, STAT1, STAT2, STAT3, STAT4, STAT5A, STAT5B, STAT6, TCF7, TGFB1, TLR1, TLR2, TNF, VEGFA, ZNF683
